Paper: PMC12354803
Gene lists read by software from the paper's tables and supplementary files (Rummagene). Names were converted to human gene symbols, whatever the organism studied; row order is not kept.

Column: 42003_2025_Article_8643.nxml-Table_1-Gene
Genes (8): KRT10 KRT13 GAPDH PAX6 MUC5AC MUC4 MUC16 KRT12

Column: 42003_2025_Article_8643.nxml-Table_2-Antigen
Genes (22): KRT15 PAX6 RAX TP63 NANOG CDH1 MUC4 FOXG1 TFAP2A MSX2 TFAP2C MITF VSX2 GATA3 KRT10 TKT KRT8 KRT13 PAX2 KRT12 TUBB3 MUC5AC

Column: 42003_2025_8643_MOESM2_ESM.xlsx-2w_TP63_positive-Gene
Genes (2446): YBX1 MMD SLC36A4 TMEM245 CNN2 RGS20 CIB2 HERC1 SYNE2 POLR2F PRKG1 BICD1 SSBP2 E2F5 SGMS1 AMOTL1 KIFC1 MDK MARCKSL1 TSC22D2 PKNOX2 CADM3 ZFHX4 PPP2R2B TTC21B BAMBI CD81 TMED10 SUMO3 RASGEF1B ATXN7L1 SF3B6 PCDH11X ATRX MAGOH SYCP2L CACNA2D1 IVNS1ABP ITGB8 RHNO1 HIVEP3 MAGI2 PPIA DAPL1 MED13L ZDHHC21 NELFE RNF180 SCAMP1 ADD2 SORCS1 ZNF518A TPM3 TVP23C TRDMT1 EFHC1 FHIT PPP3CA SLC25A11 CENPN ADARB2 PLCB4 BBS9 PLEKHG1 DCHS1 RPS2 RPS4X DCT LIX1L ABI2 NEDD4L ATP5MC1 SLC25A5 RBPMS SASH1 SAP18 HSP90AA1 EIF4EBP2 GLUL NFKBIA GALNT13 CENPF HSPA5 PTPN14 CDCA3 NCKAP5 RAPGEF2 AVL9 CDK14 SENP6 DRAP1 CREBBP BMP7 GNAI2 SVIL MRTFA H2AC12 RGS6 COTL1 SYT11 L1TD1 HELZ PAK1 CCDC7 SIX3 DLGAP1 POMP COX6B1 SH3BGRL3 CCNA2 PARD3 NFATC2 CDIP1 CELSR2 JAM2 MCU ADARB1 SIPA1L3 TOX3 SLC38A1 OSBPL6 PSMB1 GMNN ASTN1 FGD4 NPEPPS SMARCB1 ARK2C EID1 RPL31 DOCK3 PHF5A BAX PPP4C TMEM108 ZBTB16 NRARP H2BC18 KLHL14 MSI1 ERICH5 TTYH1 TSPAN4 CBX5 UBC SHMT2 ARFGEF1 AEBP2 KDM4B PALM2AKAP2 GRAMD1B PCLO DLGAP5 FBXL4 RBX1 LRP6 SRP14 PSMB4 MTCL1 SLC4A8 FBXL17 LMNB2 NDUFA6 JAKMIP2 UBR5 GRM3 NEIL3 FHIP1A DOCK4 FRMD4A TLN1 JUND ALYREF PHYHIPL TUT4 PRXL2A PPP6R3 TBC1D22A NFATC2IP GGA2 STK26 CAMKMT CLDN1 TMEM169 LSM7 RPS19 EEF1E1 STMN1 GABBR1 GSE1 H2AC16 SYNPO2 UPP1 ADGRV1 CPSF6 RNF5 UBE2D2 BRD7 NRIP1 WNK2 RPS27A SELENOK LNX1 CCNY ANKRD11 NRP1 SLC7A6 EXOG BHMT RPS24 CLASP1 PCNX1 NSD2 RPLP2 IFT52 H2AC11 CYP1B1 MTHFD2 ACACA OAZ2 AURKA ATG7 HEBP2 DEPDC1 TET3 MSI2 SETD2 EIF1AX S100A10 MTCH1 BRK1 MACROD2 GPC3 HHAT CTNND1 KRT8 H4C3 TRMT11 COX8A SELENOW CCL2 MTUS2 RPL9 PSPC1 GATA3 TMTC3 CYB5A CACNA1C OGT RAD51AP1 BRI3 GKAP1 MEA1 RPS14 GOLIM4 LAMTOR1 WFDC2 SHPRH SERF2 SEPTIN8 TRMT112 VPS54 LMO3 LGI1 ROCK2 MTBP AURKAIP1 MASTL METTL8 THY1 XPO6 ATM ACTR3B MZT2A ILDR2 FANCD2 TPD52 VPS13A NELL1 PTN BUB3 TCEAL5 ATP6V1D DGKH PATJ PKDCC UPF3B STAU2 TMPRSS4 PLXDC2 EIF3I CTDNEP1 POLR2K PRH1 RALGAPA2 CADM2 ARL15 NXPH2 MMRN1 SRSF3 EGFR PSMA7 SF3B5 EYA4 KIAA1958 ZNF423 FOCAD YBX3 RBP1 DMXL2 FANCI GPHN COMMD4 PGAM1 AKAP13 CDCA4 NDUFV1 LAMC1 CRABP1 PSMD7 CTNND2 PTX3 SAMD5 H2AC20 ATP5PF ACTC1 COG5 PIF1 MCM7 UBAP2 DCLK1 RABGAP1L HES4 RPLP1 COLGALT2 UST SNRPC ARNT2 CYSTM1 HNRNPD TENM2 TTK SYNGR2 THSD7A DDX17 CDKN3 EDIL3 MND1 NCAPH SKP2 NUSAP1 ORC6 DPY30 RORA TPI1 UBE2E2 ZIC2 SMC1A PRR7 LRMDA AURKB KNSTRN RDH10 MCPH1 NETO2 EGFL7 FOXM1 RCBTB2 AHR MT-ATP8 ARF5 RBFOX2 RPL13A ID1 UCP2 H3C10 PPIG ELOC MAP6 RAD21 ATXN2 PRKN RPL14 BNIP3 TIAM2 MLLT3 CDH1 COL25A1 ELF1 GTF2A2 ADNP FBN1 UBE2T WNT6 MBD5 CHM HMGN3 RRM1 ZNF516 SERPINE2 HSBP1 PALLD ZNF521 MRPL20 SYTL2 ATP5IF1 CKB PHF3 SUPT3H MYL12B LYPD6 S100PBP IGFBP5 SMCHD1 MED13 ILF3 LRRC4B IGF1R SFRP1 SF3A2 RAN CDRT4 N4BP2 AGTPBP1 WNT5B CSNK1E DIAPH2 EHMT2 AFAP1 PHACTR2 MAP2K5 DPH6 FAF1 MRPL11 GRIA1 URI1 HADH DAAM1 LRBA HACE1 KDM6A KIF15 PAXX SCFD1 BNIP3L WDR86 SPAG5 HMGB1 ERCC6L2 ARID1B RAD23A USP34 SH3GLB2 KAZN FBL TSPAN5 SLC35F1 MAPK10 ADGRG1 DMKN PLK1 LHFPL6 SHROOM3 HMGN2 SNX29 TUBB4A PSRC1 MBOAT2 MCUB FOXN2 CCK RPS3 COL4A2 PTPRD TUBB3 POLA1 DOP1A PDLIM3 PRKCA SLC27A6 RPL18 LRRC4C RPL8 OAZ1 GGCT HDAC8 PHF6 RTN3 PAGR1 SPAG9 KANSL1 NCOA3 NOVA1 TMEM219 PKM WDFY3 RER1 DENND3 PLD3 MRC2 TXN2 VCAN WDR70 TMEM135 SEZ6L2 COL9A2 CREB5 MAN1A1 LSAMP MTR VRK1 RPL41 WWC2 MYO1E WDR17 EYA2 NME2 RAPGEF6 PCMTD1 FNDC5 ADAM23 CNTFR STMP1 ATAD2 CDK2AP1 RPL3 TTC17 CLU PODXL2 DIS3L2 TCAF1 PGAP1 SOX2 ZEB2 MPPED2 CEP128 STOML2 MIF TUBG1 TRAK1 KDM4C NELL2 DYNC1H1 NKAIN4 NDUFB3 DYRK1A COXFA4 ATXN1 MRPL57 GPI S1PR1 ELAVL1 BPTF POLD3 SMC6 ANP32E PLOD2 ANKRD12 LRRC8D MMS22L CNKSR2 LAMP5 ADAM10 CALM1 PAX6 HECW2 ITGB1 HHIP TEX9 MAP2K6 FER BRAF OTUB1 SPSB4 BCOR ANAPC11 JARID2 CCN2 BAALC TRPC4 PIH1D1 CRB1 MACROH2A1 POLR3K TOP2B ANXA1 SANBR MYL9 CENPU RFC5 ABCA1 CENPM RALYL FZD5 CD63 TRAPPC9 TUBB GPRC5A C19orf53 PHF21A MAB21L2 FAT4 DAG1 ITPR1 MAP2 PAWR NENF VGLL1 SNX13 CNIH2 AKAP12 TMEM97 UBE2C PGP MRPL37 SDCCAG8 CYC1 VEGFD LAMA1 UMAD1 ATRNL1 PPM1H TEAD1 PLP1 ARMCX4 NEDD8 CPXM1 COPS9 PPIH CNPY3 RPS8 NOVA2 CENPV RPS5 TMEFF2 H3C8 KLHL2 MYL12A RBMS3 MAGI1 PTPRZ1 HNRNPA1 MELK HIPK2 CACNA1D HSPB8 SLC4A7 EPN1 JPT1 FHOD3 CCDC171 DHFR KIF4A BBIP1 RPS27L NBPF1 FDPS FAM227A BIRC5 SH3D19 CPAMD8 STAG1 TP53I11 CENPH RPA1 ATP5MJ EPHA7 MTCL2 CYB5B KIAA1217 EPCAM EXOC4 FOXN3 SCFD2 FXYD6 EML1 DIPK1C STK25 PCCA UNC5D MRPS15 NNAT LRP2 KLHDC8A BCAP31 PTGES3 PSMD11 CENPW RELN EMID1 ESCO2 NSMCE4A NEO1 SLC40A1 CDC25C SEMA6A SGIP1 POLE3 SLC7A8 PIK3R3 NUDT1 PIK3C2B AP2M1 GAMT SLC39A11 EDA PAK3 ESYT2 MID1 NVL LRATD2 PRICKLE2 ADAMTS9 SLC1A3 NDUFS8 PTEN RSRC1 FRMD4B EXOC6B PRIM2 FCHSD2 KCNQ2 NRXN3 PDS5B ERC2 UBE3D CKS1B H2AC17 HAX1 GOLM1 MT-CO2 RPL17 NID1 PA2G4 UBR4 MIPOL1 PHTF1 IGDCC3 VAV3 EIF4G3 DUT RFC3 CLCN3 SRRM1 RNPS1 PABPN1 MGMT CENPX CUEDC2 REPS1 ACSM3 PLAC9 ANXA2 COL1A2 ARHGEF10 OBSCN COX7B TMSB4X SLC16A10 ELF3 RPS6KC1 DYNLT2B IGF2BP2 ROBO2 TFAM PTPRG AFF1 TIMP3 RPS6 C1orf21 EGR1 RICTOR ATP2C1 ATP11A ARRDC4 TCF7L1 TMEM38B PREX2 NLGN4X TMEM47 TOMM5 MYADM FOXP2 VPS13B PIAS1 EDF1 TFAP2C SAE1 SLC2A3 VASH1 AGAP1 DERA NDUFB4 ATG10 ADRM1 S100A6 KIF5C CLDN6 EZR ATP6V0B TRIR COX5B IFITM1 VIT BSG RPLP0 VEZF1 NEDD9 GPM6A TMEM88 UBB KPNB1 FBXL7 ZSWIM5 RANBP17 BIRC6 HSPE1 CAMK2D SMAD9 PTMS MBNL1 TASP1 PDIA4 PRC1 TTC39C CDH6 EIF3F SBF2 ARPC1A DYNC2H1 TRPM3 DLG1 SLC16A2 RGMA ENO3 GLIS3 DNAJB1 MIS18BP1 PDZRN3 SEMA6D GALNT17 KLF7 NLGN1 STRN3 MAD2L2 PDE6D AHCTF1 CCDC136 EXOC6 RAC1 DBF4 SRSF2 PFN2 NR6A1 NIN DNAJC1 SSBP4 CCNG1 CLIP3 ZMYM4 MCM2 ANKRD17 LY6E DIO2 FRAS1 PAFAH1B1 TMEM131L RCN1 P4HA1 EFNB1 NMU IFT81 KCNK10 ENOSF1 FOXE3 ATF4 C12orf75 COPE FBXL5 MAP2K2 CREG1 PPIB LRP1B SALL4 MEF2A RPL24 USP11 MARCHF6 HIP1 MSX2 RERE SMAD3 WDR35 USP1 MT-CO1 CTSV GSTP1 TUBB2B TPM2 NT5DC2 MAGED2 ROBO1 RPS7 USP54 EEF1D EPHA6 ABAT PIP4P2 WDR83OS LGR4 CD151 SLC8A1 UBAC1 WDR54 RBM26 SNRNP25 GLYATL2 NDST4 IQGAP2 ALDOA PTPN21 TMCC3 KIF11 LTBP4 NRCAM RHOC CBFA2T2 ANKIB1 BABAM2 NR2F1 XKR6 CIBAR1 RPS6KA2 ZHX2 TMEM98 TYMS GINS1 RPL4 ATP5F1E COL11A1 TSPAN18 TMEM256 PHPT1 CDO1 CDK6 PRELP NXN SEMA3D FAAP20 FAU RCN2 CNN3 FOS KRT18 PRDM16 FRYL RPL35 CALR BANF1 NDUFB1 ZNF91 ADIPOR1 RTN1 NCAPD2 PRMT1 CRABP2 RPS18 FGFBP3 DNMT3B CENPE DMRTA1 HRAS GNG2 CREB3L2 EFHD2 WWC1 FAM13A FKBP1A AP3B1 VPS29 SLC10A7 EIF1 FRZB CCNB1 EZH2 FGFR1 MDFI PRSS23 TIMM13 EMD HMX1 RAB31 CA14 TKT SELENOH ALG13 AK4 VPS13D ULK4 TOMM40 ZMYM2 PPP2R3C KIT CLDN7 CRISPLD1 PCBP1 XKR4 KAT6B CLEC19A TRIP13 KIF2C ZNF536 COL9A1 MMP11 STAG2 MT-ND4L ATP6V1B1 DYNLT1 CLGN ATP2A2 FGD6 MTAP PHACTR1 POLD2 SMC4 IRX2 CTSB FSCN1 CPT1C METTL24 GAS1 CXCL14 APC SH3RF2 KIF1A PHF14 UBR2 TFDP2 SRM ADAMTS19 LPP ANKH ELOB SOX9 SKA3 HMGCS1 MICOS10 CENPK CKAP2 SELENOP GREB1 POLR2E NDUFA11 COP1 PHLPP1 PRDM5 NCOR1 ANKRD6 TRAPPC1 FTH1 C12orf57 JAM3 NAALAD2 SIK3 BNC2 CCDC88A NAA25 MPV17 NME4 RPL39 PLS3 CCN1 NFAT5 PTPRK LUZP2 ITM2C FBN2 CCNI BOC CLASP2 PRSS8 ACKR3 KLHDC8B FEZF1 AMIGO2 SGO1 SMURF1 FAM13C PSMA2 ASCC3 METRN DPM2 PRAF2 BARX2 CDC42BPA ATP5MG PCNX2 SPARCL1 NBEA FADS1 RIC3 RPS3A TINAGL1 HIBADH SLC39A10 SSU72 MYL6 YLPM1 COX7A2 CD55 SLC25A12 ZNF644 CDT1 SKP1 SPINT2 ADGRA3 BOLA3 MPHOSPH9 CRIM1 DTYMK ARHGAP29 PPM1G HINT1 KMT2C NDUFC2 MYCN PAFAH1B3 NR2F2 AP1S2 CPXM2 ALAS1 CCKBR ACSL3 SOX5 EPM2A PRDX3 NALF1 ATAD5 VPS25 ANXA3 VTI1A RPL26 SIX6 TNRC6C CUTA GDF6 NECTIN2 GPC4 ACOT7 DNM1 TSC22D1 NCALD IL17RD KSR1 FABP7 TBL1XR1 GRB14 ANK3 C18orf54 HUWE1 NDUFAF8 BOD1 LSM3 MGA HTRA1 HERC4 TBC1D5 CYCS WDR27 PKP4 LRP11 FABP5 LRCH1 BMPR1B HSP90B1 POLR2L RPL35A PAN3 CBLB PRDX5 GRHL2 SYT17 PLK2 SET SNRPB RNF144A UQCC3 RPL13 SNRPG MYO5B CAMSAP2 CAST FMNL2 TUBA1B NARF ECT2 SNF8 DPYSL4 HELLS RETREG1 PAIP2 RBM3 JAZF1 ARPC2 AP2S1 SPINT1 SUMO1 FEZF2 CBR4 DAB1 EIF4A3 CST3 RPS17 FSTL1 GNB1 SENP7 ATOX1 H2AZ2 NOSIP ODF2 PPP1R1A CUEDC1 MYO5C MAD2L1 UBXN4 MAF ENO2 OBSL1 HNRNPUL1 PPM1E CACNB4 PDE4D TOMM6 EHMT1 FSIP2 CADPS2 TUBB4B INCENP SUCO FZD3 TRIO UBL5 NHP2 STXBP5L YAP1 TSPAN7 SQLE JMJD1C PAM16 RAPGEF5 OAF ANP32B HES6 OIP5 CHCHD2 FGF13 DYNLL1 RFC2 MPDZ TLL1 GPM6B CD99 IGF2BP3 IGF2R PDLIM1 GGH PMEL DMXL1 SEMA3E GSK3B PRICKLE1 DOCK1 OSBPL1A LDHA SNRPA DAPK1 BAIAP2 SRP9 SYNPR GNAQ LSM4 TUBA1A TXNIP DENND4A SERPINB6 SPC24 MRPL52 ANOS1 NOTCH2 BACH2 NDUFB2 PNISR GUCY1B1 NIBAN1 AKR7A2 IMMP2L SOX4 NREP PMF1 DCBLD2 DST RRM2 SALL1 CRB2 KDM2B COL2A1 NUTF2 PIMREG UBALD2 DLX5 IGSF1 COLEC12 EPHA3 ZNF608 RPL12 MCRIP1 EIF5A SNAPC3 CERS6 RAB28 GPR37 PRR3 ZFHX3 RAD54L PLEKHJ1 RPS21 EFNA1 TNIK DPYSL3 KIF13A MIB1 ZEB1 VEPH1 PFDN2 E2F7 KIDINS220 KMT2A TAGLN3 ZNF529 VWA8 UNC13B SNRPD2 LTAP1 SCCPDH FEN1 SLC44A5 PRDX4 PSD3 DNAJC9 RARRES2 USP25 SRBD1 CDH4 NPAS3 C14orf39 SORBS2 TSEN34 HP1BP3 CDK8 ZNF292 CENPA FAM229B RAB11B TFAP2A MYCBP2 NCAPG2 VIM ITGAV USP47 SEC11C EXOSC8 TSPAN3 ANKS1B SNTG2 CUX2 RAD50 RPS29 TMCC1 MT-ND6 RPS23 SCUBE1 COX5A ATP8A1 NDUFA7 LMAN1 DPYSL2 CDS1 RPS27 PCBP2 COPS3 USP44 RASA1 PELI2 LRRTM4 VOPP1 FEZ1 HECTD4 TOX B2M POU2F1 PHYKPL CITED2 ISCA2 DBF4B RPS11 FNIP1 PIN1 LIX1 TACC3 STS PIEZO1 TCF4 LDLRAD3 TPX2 NDUFB6 PGCKA1 SRPK2 GTSE1 DBI RBM41 MEIS1 APLP2 CTNNA2 RSPO3 SCLT1 NES SOX3 CHCHD10 ATP5MC3 ANAPC16 H3-3A ZNF280D RPL27A ZFP36L2 RABL6 MAGI3 PRKD3 CCSER1 CEMIP2 PPP1R14B GTF3C1 ACTG1 UQCR11 TUBB2A LIMCH1 CDH8 CA8 AKT3 ARL6IP1 KIF23 SH3KBP1 CDC34 ARHGEF40 RIDA BTBD9 COX7C RPL28 PDAP1 ATP5MF COPG2 HLTF C21orf58 GPS2 AKAP6 CAMK2N1 GAPDH JTB NSD1 PTPRM NMNAT2 ACSL4 PLCH1 PSIP1 TMEM132B MBNL3 ZFAND3 KCND2 RPL10 GHR OST4 NBAS PRRC2B H1-3 SLC1A1 FARS2 EDNRA LSM2 DLK1 ECI1 IDH1 KANK1 PRDX6 SACK1D NOP10 LYPLAL1 KIF13B CALM2 FTO CKAP2L CALM3 SPIDR MANBA ERH FUT9 SUMO2 BMPR1A RBPJ POLR2I ATP6V1F GRIA3 SERPINF1 EEF1A1 H2AC6 NDUFAB1 CASZ1 BMERB1 POLR2G FANCB CTPS2 RNF157 FLNB UQCRH RPS15 ASRGL1 NOS1AP OPHN1 WASF3 MT-ND3 TNC NPC2 MSN MBD2 FKBP3 FSTL4 COL4A1 LMOD1 TBC1D32 TDRD3 TCEAL7 CDK1 RPS25 KRT19 TOP2A AUTS2 PUDP GAS7 ZBTB20 H3-3B TIMP1 LSM8 DYM ATP9B SOS1 CDC42EP3 RPL23 EPHA4 TMA7 DNAH14 NR2E1 MAGOHB UBE2M MAP7 CEP350 ANKRD36 RPS28 SNCAIP SKA1 SEPTIN11 H1-2 NDC80 KRT10 MNAT1 IFI27L2 CNTN5 MT-CYB MYO10 TOMM22 RHEB IRX3 WDPCP KIF18A ZFP36L1 LANCL1 ALDH1A3 MT-ATP6 NUF2 ST8SIA1 CNTNAP3B R3HDM1 UGGT2 PFDN5 RBBP7 GPR173 MCC SFRP2 R3HDM2 TBC1D1 BUB1B CBX1 CMIP SELENOM LSM5 C20orf96 MOB3B METTL15 NDUFA3 PRKAR2B NAALADL2 PTPRJ HOMER2 KLHDC3 IKZF2 TMEM258 AMOT JPH4 NUP62 STON2 CDK19 RALGAPA1 SPCS1 AHNAK ATP5PO IDH2 CDCA8 MON2 CDKN1A IMMP1L RNF126 COL1A1 PARP4 TSHZ2 MDN1 PXDN MT-ND1 PRDX2 FIGN MAPKAPK3 SSR1 ARB2A ATP5ME PCSK5 ZNF827 SRI SMYD3 VCL KANK4 PPFIBP1 ADAMTSL1 PIP5K1B PABIR3 ECPAS AHCYL2 SPHK1 RASGRF2 NRG3 PUF60 TCF12 SIVA1 ARHGDIB ALKBH5 C1QTNF4 ASPH SIPA1L2 MET AFF3 RNASEH2A GNG4 LIMD2 RAB3GAP2 CDC14A RPL18A H3C7 SLC2A13 ADGRB3 DLX4 MAMDC2 SNRPF GLI3 PFN1 RFX2 CCND2 UBA52 ASAP2 SPARC ARL2 AGL MRPL14 RPL21 DIP2B AMPH STXBP1 KDELR1 CSNK1G2 MYDGF MYLK CSTB BCL2L12 SOSTDC1 H2BC9 CTNNA3 APOE PLEKHG4B LRRN1 PAM ARHGAP24 ANKS1A GNG5 ANKRD28 TJP1 RNF175 KCTD1 TRA2B NHSL1 BLTP1 ARHGEF3 ILF2 NCAM1 TIMM17B ASPM TNFRSF12A HERC2 ELP4 EIF4EBP1 CNTNAP3 RPL38 IGF2 PICALM LTBP1 NCAPG IER5L MORF4L1 SMOC1 CHD2 MMP16 CIAO2A HLA-A UQCR10 SLC4A4 JAK1 CSRNP3 SNRNP40 YARS1 PLEKHO1 TRPM7 QTMAN FGFRL1 MARCKS PCDH7 RTN4 TMSB15A ATP5MC2 BTF3 FILIP1 KDM3A NSMCE2 FARP1 ADAMTS12 KDELR2 UBE2S DOCK9 CDH2 HMGA1 LAMB1 CDK13 UBAC2 FUT8 ELOVL5 BRWD1 XRCC6 PDE3A ATP5MK PLPP3 RARB MYL6B HMGB2 DIP2C DENND1A SARAF BEX1 NAV1 DDAH2 ITIH5 GSTM3 UCHL1 CNOT1 RASAL2 RIC1 ZSWIM6 FOXG1 FAM120B CD47 SRSF9 SLC7A11 HMGA2 MAPK8 DYNC2I2 CACYBP CDKAL1 TMEM106C TRAF4 FBXW11 AFG2A ASXL3 GULP1 PTMA ASF1B CDCA5 ALDH2 ERBIN FKBP8 FBXW7 NHERF1 ZRANB3 SOX6 TAOK3 NUDC AFF2 RPL27 EXPH5 PCLAF UBA1 USP9X TULP4 PSAT1 CEP85L INTU PTPRA NDUFS5 GNAI1 RPL10A GRB10 ODC1 ABCC4 TMTC4 NAV3 SPINDOC NDUFS7 ETNK1 DACH1 CDC27 RPL29 ZNF407 SPATA6 PPP1R9A SAMD12 PURG HDAC1 ELP1 PBX3 SREBF2 PLEKHB1 RPL23A RPS13 CEP83 GTF2I TLE4 TALDO1 HSPG2 PSMB2 DMD ADISSP PPDPF ENO1 SMC2 SPC25 ARPC3 UBE2I UBR3 CYB5R3 SCLY SHISA9 MAML2 KIF20B CNR1 PHKB CLDN3 APBB2 DEK PRELID1 POMC LINGO2 EIF2S2 SCARB2 PRPS1 ABHD14A ACTB SMS NME1 EMB COX6C BUB1 FHL1 GPS1 BTG1 CHAF1A NEK7 PARK7 GNAS TMEM164 ERBB4 CRMP1 H4C4 ATAD2B RACGAP1 PTTG1 RACK1 SNU13 SEMA3C PKMYT1 COPS8 PTPN13 CRPPA CLIC1 HMGN1 LYPD6B BCHE PSMB6 GRIP1 IL1RAPL1 SNRPE CARHSP1 ARHGEF38 FTL MAPK1 RPL37A LPIN2 CECR2 CDCA2 TRIM2 CEP112 HSD17B2 GPX4 SPATS2L MKLN1 AHCY SLC16A1 PREPL INVS EPB41L4A ARIH1 SPP1 CLSPN ADCY2 RPL34 ATF7IP2 CLTC MACF1 FOXP1 PDE10A NCKAP1 AKR1B1 PTBP2 SCMH1 PITHD1 PTPRS KIF18B COPRS BAZ2B DICER1 TMEM117 PEG10 CCDC3 DPP10 PUM2 MXD3 COL12A1 BEX3 COX6A1 WWOX PNMA1 SIPA1L1 PPP1CA ADK SGO2 SMG1 ECH1 ZNF638 RPA3 CHTF18 FN1 RPS12 MEIS2 SCRN1 UACA HECTD1 POP7 EFR3B MN1 PDCD5 COPS6 LOXL2 ALMS1 XYLT1 RIMS2 BRWD3 IFITM3 ACVR2A PDSS2 MITF RPS20 RANBP2 TMEM54 FST CEP170 SDK1 DCHS2 MYO6 H3C2 CLVS1 PCDH9 ATP5PD ABCA3 ANO2 PSMC5 SLC25A39 H1-5 CMC2 DCX MEIS3 ITGA7 STK3 FAM89A DACH2 PSMC3 BRCA1 COX17 SEC61G NPC1 TBL1X CELF2 ANK2 SNRPD1 ALS2 NAP1L3 NBL1 MIOS ZMYND8 NIPBL SKA2 ID3 ROR1 HMGB3 RPL36A RRP1B COMMD10 TBCK PTPN4 VAX2 LFNG CD2AP SEPTIN6 RAD51B GRIA4 DHRSX DTX3 KCNB2 GUK1 ANO6 PPM1L HDAC9 KRT7 EFNA5 EPHB1 STIL KIF16B PLCB1 CLDN4 ARL6IP4 PET100 FKBP5 GLO1 RPL37 SALL2 LIG1 CNTLN YWHAH TMEM91 ZC4H2 VSX2 MYBL2 GABARAP SYT1 METTL26 KPNA2 P3H2 BBX PBK JADE3 ZNF331 MLF2 SLCO3A1 APLP1 TECR DOCK11 RBM8A CSNK2B ATXN10 CCDC34 SYNC ENY2 ST6GALNAC5 NKIRAS2 ABTB3 IQSEC1 TMEM178B TGFB2 BBLN NDUFA13 LRIG1 GFRA1 MLLT10 ATP1B3 GINS2 PSMA6 AGBL4 GLS ZWINT SHANK2 PPP1CC UQCRQ RPL30 NEK1 DPYSL5 RCOR2 ACYP2 MRPL43 WNK3 ITFG1 MGAT5 TRMT9B C14orf132 S100A11 SLF1 PTP4A2 ELF2 DUSP4 MRTFB WNT7A ANLN CACNA2D3 SH3RF1 TMPO RPL36 CD320 RPL7A P4HB NF1 RABGAP1 GPN3 MAML3 MARCHF3 H1-10 RGL1 ADAMTS20 DRD4 H2AZ1 RPL11 RHOA FRY FILIP1L MT-ND5 ERICH1 EP300 QKI REV3L SUV39H2 AOPEP RPL32 ADGRL3 PLXNC1 BCAS3 CACNG7 JUN CDYL MXRA5 TNFRSF19 MRPS6 TTC28 SPOPL KNL1 JUNB NCOA2 PARD3B NRP2 NAP1L1 RHOB RECK NUCKS1 SLC25A6 LIN28B MTFP1 LHX2 DIXDC1 GNB2 CAPNS1 EFEMP1 SND1 SERPINH1 H2AX RALGPS1 ARMH4 SPATA13 ST3GAL3 ALDH1A1 CCND1 LRR1 PIK3R1 ASH1L CKS2 SNCA DNAJC15 ADAMTS6 TCF7L2 CARMIL1 DDX39A PTK2 TMSB10 EMP1 FOXJ3 MKI67 RTKN2 FAT3 UXT RFX3 NRG1 BUD31 PSAP TXN MB21D2 GMDS ADGRL2 ERC1 ROMO1 ARL4D USP3 RNF130 BLOC1S1 SEMA5A ISYNA1 CHST11 FAAH2 PRRT2 TNS3 SRGAP3 BTRC ASS1 TK1 MAPRE2 STXBP5 ARPC5L CCDC160 CASK RPL7 KIF22 NDUFB9 NDUFB10 FBXO5 ARHGEF4 ARHGAP28 CHD7 ZNF609 PPP2R3B RAI2 RAI14 CHD6 CDON EP400 CACNA1A CAMK1D PKP2 SRSF7 MAP1B CIT PRELID2 EMC6 MSRA SSRP1 RFX7 SHISA2 GJA1 FMN2 H3C4 HPSE2 CCNB2 CDK4 KANTR TMTC2 CDH11 BASP1 COL4A5 KIF14 RHOBTB1 H1-4 TNRC6B SESN3 TPD52L1 SLC22A23 CFL1 ATP11C PDLIM5 KCNMB4 TANC1 KIAA1328 FAM169A COL5A2 VPS8 TASOR2 SCAF8 PSMG3 MGARP TENM4 GABRG3 TRIP12 CNTN4 IFT25 TPT1 EEF1B2 SNRPA1 CIP2A ASB3 TIMM10 BIN1 EXT1 FNDC3A TNKS SRSF10 PIGN VPS13C ME3 MT-CO3 FANCG SLC20A2 RPL15 NR3C1 RAB5IF TANC2 ENPP2 APH1A KRTCAP2 VKORC1 CMSS1 EIF5 ID4 KLHL13 RPS15A CDKL5 MRPL51 MIS18A CD24 LRPAP1 TIMELESS IAH1 MTREX ALCAM SOBP POC1A IGFBP2 NDUFB11 PPIF STARD9 CRADD BMP2K NECTIN3 RPL22 SPOCK1 ANKRD50 PLXNB1 HES5 RREB1 ZCCHC7 RAB8B RPS16 DNAJC8 USP24 CDH20 SLMAP RAB3IP ATF7IP DEPDC1B LGR5 AGPS CSRP2 CA2 CEP57 PHB1 ARL4C NDUFS6 TLE1 MAB21L1 RND2 DIAPH3 HJURP ARHGEF12 ARID2 MZT2B RHOBTB3 CXXC5 EEF1G ID2 EHBP1 RPS26 TP63 FZD2 CLSTN1 RANBP1 PSMB3 PNKD FLRT2 PHTF2 ATP5F1D GUCY1A1 UQCC2 ZNF428 NUBPL MBNL2 RPS9 ATP1B2 DENR HPS3 KHDRBS2 RAX GOLGA4 ZNF148 COX4I1 PDK3 CIAO2B PDGFC STK33 RPSA CAND1 CTBP2 CCDC91 STOX2 SACK1B DOCK7 DCXR CDV3 MEGF9 ENC1 PCBP3 PLPP1 FRMD5 PRKDC IRX1 NDUFA2 LRPPRC

Column: 42003_2025_8643_MOESM4_ESM.csv--gene
Genes (258): IGFBP7 KLHL14 VLDLR ENC1 UNC5D SMAD6 MAB21L1 SYTL2 MAB21L2 ZSCAN2 SCHIP1 FOXP2 CLDN1 MARCHF1 FSTL4 CITED2 DAAM1 CRLF1 CCDC3 KCTD15 KCNC3 RAI2 TMEM169 CDH2 CACNA1D MAF WNT5A GRAMD1B HEG1 CDH8 CNTN4 ZFHX4 SFRP1 GLCE STAT5A DMRTA2 CXXC4 SLITRK5 LRRC4 ALDH1A1 BOC AHR TMCC3 TRPM1 CA14 GGA2 HOMER2 TMEM150C TRPM3 ACTA2 FAR2 LMO4 GRIP1 FOXP1 THSD7A SUCO EDA ZHX1 EML1 TRIB1 RREB1 BMP7 NUDT4 GLIS3 LYPD6B NBEA NEDD4 JUP FRAS1 NR2F1 PDZRN4 HSD17B2 MTHFR CLCN4 ZIC5 ARHGDIB NCKAP5 TMPRSS4 SOX6 MEF2C MAMDC2 TKT PTGR3 ETV6 RALYL KCNB2 ABHD2 KIT SIX3 MECOM CA8 FCHSD1 PDGFRA MARCHF3 TP63 OGFRL1 TLE1 LRRN1 SMAD7 CCDC80 CA2 SEMA3A CCND2 PCDH9 FGF13 CLEC19A RARA CPNE8 CADM2 ADARB2 EMP1 MATN2 TRIM36 DAPK1 PDLIM5 NEDD9 DPP10 DTNA NMRK1 FLRT3 EDARADD HMX1 KCNJ13 INPP1 PDGFRB TBKBP1 TFAP2C RASSF6 TRPM7 NR2F2 NPAS1 PLCH1 CNTN5 DSG2 PROX1 NOL4L MEIS1 NLGN1 RGS9 FGFRL1 DGKH FHL1 GJB6 PCDH7 MGARP DCT VAV3 RAPGEF3 FBLN2 ALDH1A3 DCDC1 CDH20 GPRC5C RGS6 KAZN CYTIP ASAP2 GPR37 TSC22D1 GRIN2A TNC MXRA7 HOMER3 ASPH CD74 ELFN1 SYT1 ETV1 SYNPR MAPRE2 GJA1 TLE4 TOX TFEB SOSTDC1 BNC2 HAS2 APLP2 RGS5 IGLON5 PLXND1 ABAT PLCB4 FILIP1L PAX6 CREB3L1 NRG1 CYP26A1 KIF5C PTN OPCML ZNF185 MITF EFNA5 CELF2 ANTXR2 DIXDC1 ATXN1 CAMK1G ERBB4 NUAK1 SMARCA2 HPCAL1 IRS4 RELN SLC35F3 WNT2 RIC3 OSBPL1A CADM1 CDON LAMB4 KCTD6 NCALD DAPL1 ARHGAP10 SLC7A8 SOCS2 ARHGAP24 ST6GAL2 CXXC5 ZNF503 DNAJC1 EMP2 LHX2 SEMA4B NAV3 DAB1 PIP5K1B PDZRN3 UTRN ZIC2 ADGRL3 MAP7 DACH2 ARL4D RAX DGKG ADAMTS9 PAPSS2 CLU BCL2 GPM6A SALL1 VWC2 SLC4A4 TNIK PDE4D LPAR4 NETO2 CNR1 AKR1B1 SEL1L3 PRKG1 ALPK3 SPOCK3 NELL1 GAS1

Column: 42003_2025_8643_MOESM5_ESM.xlsx-Fig_6d-Unnamed_11
Genes (6): KRT12 KRT13 MUC5AC PAX6 MUC16 KRT10
